Gene lists read by software from the paper's tables and supplementary files (Rummagene). Names were converted to human gene symbols, whatever the organism studied; row order is not kept.

Genes (22): MATR3, RPL28, ERH, IGF2BP1, DDX17, SRRM2, KIF3A, HNRNPD, SRSF9, UPF1, NPM1, SAFB, ELAVL1, DHX30, RBMXL2, FLII, PABPC4, ILF3, SVIL, RPL36A, FAM120A, KIFAP3
Column: 42003_2024_7055_MOESM5_ESM.xls-table_S1_string_interactions-node1; 42003_2024_7055_MOESM5_ESM.xls-table_S1_string_interactions-node2

Paper: PMC11493986
